Paper: PMC5308765
Source: Rummagene, which extracts columns of genes from supplementary tables. Genes are given as human symbols even where the study used another organism, and not in the table's order.

Column: oncotarget-07-62778.nxml--GO_analysis
Caption: target genes. Several miR-506 targets have known roles in various types of cancers (Table **1**)  Verified direct targets of miR-506Cell differentiationSTAT3Gli3FLOT1IQGAP1Cell adhesion and migrationITGB3ROCK1CD151SNAI2VIMETS-1E2H2SPON1Response to PDGFBlood vessel developmentSPHK1Cell proliferationPIM3CDK4CDK6N-RasYAPFOXQ1NF-κB p65Response to ionizing radiation and drugDNMT3BDNMT1PPARαABCC4Cell surface receptor signaling pathwayInsP3R3AE2
Genes (19): ABCC4, CD151, CDK4, CDK6, DNMT1, DNMT3B, ETS1, FLOT1, FOXQ1, IQGAP1, ITGB3, PIM3, ROCK1, SNAI2, SPHK1, SPON1, STAT3, VIM, YAP1
